Source: Rummagene, which extracts columns of genes from supplementary tables. Genes are given as human symbols even where the study used another organism, and not in the table's order.

Genes (10): AMY1A ARHGDIB CFL1 GNPDA1 GSN HPR PFN1 PGAM1 PSMA2 S100A8
Column: 11916_2024_1244_MOESM1_ESM.pdf-1-Unnamed_1

Genes (13): A2M APOC2 APOL1 C1S C2 C7 FGB FGG HP PROS1 PZP SAA4 THBS1
Column: 11916_2024_1244_MOESM1_ESM.pdf-4-Abbreviation

Genes (14): A1BG AGT C4B C9 CD14 FETUB FGA FGB HP HRG KNG1 PLG SERPINA10 SERPINF2
Column: 11916_2024_1244_MOESM1_ESM.pdf-5-Abbreviation

Genes (8): A2M APOC3 C1R FGA GSN HP PLG SERPINF2
Column: 11916_2024_1244_MOESM1_ESM.pdf-6-Abbreviation

Genes (18): ALG1 AXIN1 CCL3 CD40 CD5 CSF1 CXCL8 FGF19 HRNR IL10RB MMP10 S100A12 SIRT2 STAMBP SULT1A1 TNF TNFRSF9 TNFSF14
Column: 11916_2024_1244_MOESM1_ESM.pdf-7-Unnamed_1

Genes (14): C4A F2 FGA GP1BA GP5 HPN IL1RAP KRT80 PFN1 SAA4 SERPINA1 THBS1 THBS2 TTR
Column: 11916_2024_1244_MOESM1_ESM.pdf-8-Unnamed_1

Genes (7): FGA FGB FGG LGALS7B LYVE1 RBP4 S100A7
Column: 11916_2024_1244_MOESM1_ESM.pdf-9-Unnamed_1

Paper: PMC11271354
